Paper: PMC12238046
Gene lists read by software from the paper's tables and supplementary files (Rummagene). Names were converted to human gene symbols, whatever the organism studied; row order is not kept.

Column: DataSheet1.pdf-3-SNP
Genes (8): APOE HLA-DQA1 HP HTT KCNK3 LDLR LPA MAGI3
